Paper: PMC10614352
Gene lists read by software from the paper's tables and supplementary files (Rummagene). Names were converted to human gene symbols, whatever the organism studied; row order is not kept.

Column: 41927_2023_353_MOESM1_ESM.docx-0-Gene_Name
Caption: pyrin, NAIP, Caspase-4/5 and IL-18 mRNA levels between the two groups (Supplementary material: Table **S1**)  Supplementary Material 1
Genes (5): IL18, NLRP12, IFI16, NAIP, CARD8
